Paper: PMC10694495
Source: Rummagene, which extracts columns of genes from supplementary tables. Genes are given as human symbols even where the study used another organism, and not in the table's order.

Column: main.nxml--Target
Genes (19): ACE2 ADARB1 BRCA1 CD86 CXCR4 CYP2C9 EGFR HLA-A KCNH2 MSH2 NUDT15 PTEN SCN5A SHOC2 TAPBPL TAS1R2 VHL VKORC1 ZNF10
